Source: Rummagene, which extracts columns of genes from supplementary tables. Genes are given as human symbols even where the study used another organism, and not in the table's order.

Genes (187): MEIS2 HNF4G NRF1 TEAD3 GABPA MIXL1 TCF7 CUX1 TFAP4 GMEB2 IRF5 ETV1 STAT3 ZNF24 GLIS2 ELK1 MYC USF2 YY1 FOXK2 TBP ZBTB7B NFIC THAP1 MAX SREBF1 E2F6 CREM JUN MAFG SP2 GLIS1 FOSL1 ZNF740 HINFP HMBOX1 RELB NR2C2 ETV4 NFATC1 CTCF GATA3 RELA PKNOX1 NR4A1 MAFK IRF3 MXI1 FOXA2 ZNF354C YY2 JUNB KLF14 FOXA1 NFATC3 TFDP1 ZEB1 NFE2 NFYB CREB3 SOX6 ATF7 MLX SOX5 USF1 KLF13 GATA2 GMEB1 ARNT TGIF2 E2F7 ETV5 GATA1 FOXP1 STAT1 NFIL3 MAFF FOS HNF4A ESRRA POU5F1 ZNF263 ELF4 NR2F1 MITF CLOCK TCF12 E2F8 TEAD2 KLF1 SOX13 MEF2A ELF3 SCRT1 RFX5 E2F4 RARA KLF5 TBX21 FOXJ2 TFE3 ZFX ZBED1 NEUROD1 SP3 MZF1 IRF2 ZBTB7A KLF9 EBF1 MGA PAX5 HNF1A ELF1 REST GLI2 MEF2D ZNF384 ATF3 PRDM1 ETS1 PPARG ATF1 NFYA EGR2 FOSL2 ETV6 GATA4 TEAD4 SP1 PBX2 TEAD1 HSF1 BCL6B IRF1 CEBPB KLF16 MYBL2 NFE2L2 ZNF143 CREB3L1 HLF MNT LEF1 SPI1 E2F1 RFX3 SRF BHLHE40 ZNF282 ZSCAN4 EGR1 CEBPG ERF ZBTB33 SREBF2 CREB1 SMAD4 NR2F2 ESR1 GFI1B NR2F6 RUNX3 RFX1 IRF4 KLF4 HIC1 ARID3A SCRT2 RUNX1 RXRA RXRB MYB IRF9 POU2F2 MEF2C RBPJ HES1 NFIA PBX3 NR3C1 BCL6 ZNF423 ATF4 JUND TCF7L2 CEBPA
Column: 12859_2020_3739_MOESM3_ESM.csv--target_gene
Caption: scored ChIP-seq peaks from 582 ENCODE ChIP-seq TF binding experiments, summarized in supplementary Table S**3**  Additional file 3: Table S3. Table of ENCODE ChIP-seq datasets used. Contains detailed listings of ENCODE datasets used in results section “MEIRLOP achieves similar or better accuracy on TF ChIP-seq data”, including experiment accession IDs, download URLs, and the names of labs where the data were generated

Paper: PMC7493370
